Paper: PMC11874859
Source: Rummagene, which extracts columns of genes from supplementary tables. Genes are given as human symbols even where the study used another organism, and not in the table's order.

Column: 12917_2025_Article_4583.nxml-Table_2-Genea
Genes (6): IL10, MUC2, TJP1, GAPDH, TLR4, NFKB1
